Paper: PMC4197311
Gene lists read by software from the paper's tables and supplementary files (Rummagene). Names were converted to human gene symbols, whatever the organism studied; row order is not kept.

Column: 12864_2014_6536_MOESM6_ESM.xlsx-工作表1-Unnamed_5
Caption: downstream of each SNP outliers in Gansu, Tibet and SCYN populations, respectively (Additional file **6**)  Additional file 6: Table S2: SNP outliers and candidate genes for high-altitude adaptation in each and all geographic populations of Tibetan pigs. (XLSX 132 KB)
Genes (353): SSPN, CXCL13, NRXN3, MIGA2, TTC7B, LYST, MDH1B, RNF180, TCERG1, NCALD, WLS, VDAC1, SLC39A12, MBNL2, MYH13, TIAM1, TM9SF2, NRXN1, GAA, MYO18B, SNRPN, ABHD13, INPP4B, CDH13, GRIK2, SST, BACH2, WDR45B, VWDE, WIF1, INPP5B, CEP63, TLN2, SERINC2, CPNE5, PARVG, CLN6, MSI2, ANTXR2, PANK1, KDM1B, EPM2A, TENT5C, SLC26A7, PLA2G5, MMUT, ANKH, ATP8A2, PDE4D, CEP170, EFNA5, JMY, ODF1, ARSG, GRM4, HTR2A, MARCHF8, CDK14, ARHGAP26, TFAP2D, PRDM5, FAM149A, ACOXL, F13A1, SYT1, NR2E1, RAD54L, SMG6, RAD51AP1, MTX3, SPATA6, PDE8B, DEK, GRIA1, ANKRD28, KDM8, ADGRF5, AKT3, NR3C2, ABCC6, SEC23B, PTPRB, COL25A1, NHLRC2, MAP2K6, MCUR1, SVIL, CMIP, CDH22, GRM5, ITGA2, FOXN3, VPS13C, TNFAIP3, NAA15, FBXO31, ACACB, PHTF2, RAB2A, RPS6KA5, DYNC1I1, PARS2, PDZD9, SEZ6, PCNX1, HMGCLL1, IGSF3, ABHD5, MINDY4, GALNTL6, RPA1, HOMER2, SORBS1, SLCO3A1, NSUN3, TET2, TMPRSS15, SPATA19, ELMO1, TBCA, LGR5, SLC44A5, ARL15, ATP6V0A1, ETV6, TSN, SLC37A1, ADAMTS16, B4GALT1, TSPAN5, PRCP, SYT13, INSYN2A, DNMT3B, BPNT2, FEZ1, SNTN, PAM, AFF3, ADCK1, TTI1, DPYS, TM9SF1, AHNAK2, MAGI3, SHQ1, NSMCE4A, SLCO4C1, CACUL1, ATXN7L3, PTAR1, CHD7, EMCN, APOB, PEBP4, CLASP1, EDEM1, SEC63, DGKI, FHDC1, DOCK10, MED27, CALN1, CTNNA2, DSCAM, CWC22, PIBF1, TCF7L2, NKX3-1, SPATA3, PAK5, MITF, PRDM6, MRPL44, PLEK2, TLE4, ASXL1, PRKCB, TLE2, GRIN2B, LIMCH1, SEL1L2, SYNDIG1, CD55, PHACTR3, METTL8, SP3, PSD3, CPXM2, CCDC62, SUCLG2, PAX5, FBXO10, MALT1, FAM209A, PDGFRB, GLG1, FARP1, DPPA4, RGS2, GRIA4, GDAP2, CNTNAP2, PRIM2, TLR10, GAREM1, MAML3, SRP68, MYRIP, COL9A3, ANK1, SFXN5, AGO2, SCARB1, DST, DPYSL3, CDH19, CABIN1, CISD1, THSD4, ATG16L1, DLGAP1, SIX2, SCD, PRDM2, RPLP2, GDAP1, PARVA, PXDC1, TSPAN9, TG, REEP5, RFC2, SIRPA, ZNF821, ANKRD45, FAM151B, SLC28A2, CCDC88C, ADCYAP1, GLI3, TRAM1, THSD7A, WWP1, DMRTA2, CTBP2, SMCO4, PLEKHA6, SIPA1L2, PCDH15, COX7C, LTF, ITPR2, PIK3R3, IBTK, ALG11, KRT36, ECPAS, MARCHF3, DGUOK, BNC2, ZFP42, PLCB1, PIAS1, KDM1A, HSD17B3, TSPAN11, SLC2A13, CALCOCO2, HHAT, SCUBE3, ICA1, COL4A4, MAP4K3, TWIST1, SV2C, CST3, KIRREL3, STIM1, MRPL1, KCNT2, MDGA1, TECTB, CLEC3B, EHF, TMEM33, FRAS1, LRP2BP, OSBPL1A, ABCA5, FYB1, PARN, SPINK2, DEPTOR, NLK, TPT1, STMND1, SEMA5A, TRAM2, FAM184A, GALC, ZC3H13, ELF1, RIC8B, MYO18A, MAGI2, FAM117A, CSF1R, LARGE1, NDUFS5, CECR2, STARD7, DLX4, SEPTIN9, TEX14, LYPD1, CTIF, APOC2, AFG1L, ABL1, RFLNA, PCCA, CRISP1, WWTR1, ID2, CADPS, CCDC85A, RNF121, TTLL7, PROS1, SLC5A7, HACE1, LRRC3B, CSNK1G3, ADCY10, PAPSS2, TAOK1, ROR1, PLA2G12A, CDH17, DOK2, PCSK9, PDZD2, ATXN7L3B, FGF6, CNTN1, ST6GALNAC3, BMP2, SALL4, SLC38A4, BPIFB4, ME1, DMRT2

Column: 12864_2014_6536_MOESM6_ESM.xlsx-工作表1-Unnamed_10
Genes (360): MYOM2, PRDM11, PCDH10, DAB2, FAM135B, SLC22A23, NAA15, IL21R, SEMA5A, DDT, COMMD3, MB21D2, INSYN2A, SLC16A7, MTX3, INPP4B, CTSL, ARNT2, IL9, SPINK2, VPS52, FOXS1, EXT1, NR2F2, SOX9, ATP6V0A1, SNAPC5, ZC3H13, PDE3A, MELK, AZIN1, FLRT2, CTNNA2, SP8, FAM209A, DMRTA2, DIS3, ERG, ZFHX3, ARID1B, PRDM6, MAN1A1, FIGN, CDYL2, VDAC1, RPS6KB1, SNAI2, PCDH17, VEGFA, SND1, HFM1, DHDDS, PLA2G4A, ASAP2, KLHL29, ATP6V0D2, CSNK1G3, RSPO3, RXYLT1, KLHL14, CNTNAP5, PTPRR, ATF7IP, IRS1, SNRPN, MAP2K4, KMT5A, TMTC4, CRISP3, PARN, NSMCE4A, AFDN, TEAD4, DLGAP1, RYR2, ZWINT, CACUL1, RPLP2, RGCC, PAX1, TMEM232, CELF2, GBA3, ANKFN1, TENT5C, ATXN7L3B, CD83, TRAM1, SATB1, RUNX1T1, TNFRSF11B, SV2C, CDH13, ZNF608, ZNF217, NOVA1, MDH1B, AHNAK2, TGFB2, SRBD1, SYT1, CDH17, ZDHHC21, RFC3, SIRT5, VEGFC, GDAP2, PI15, KYNU, FBXO10, LCORL, KLF3, MKI67, LTF, CACNG3, FAM217B, GNPDA2, TRHDE, PALM2AKAP2, HNMT, TRPS1, TTLL7, PIGR, CYP46A1, TTC7B, TPT1, F13A1, DUSP10, PRDM2, TFAP2D, HDAC9, SELENOK, GARIN1B, AZI2, CNOT6L, PCDH7, RPE65, SKOR1, PLA2G12A, SYNDIG1, PAK5, DMRT2, TMEM161B, KCNK13, CTBP2, LRIG3, FRG1, CELF4, ACTL8, FABP3, DNAAF11, ADAMTS5, SEC63, ZNF226, RPL37A, CCSER2, RAB40B, BUB3, ANKH, CDH19, LRRC7, PCDH15, ZNF385D, FBLN5, TAC4, WNT8B, ADGRL2, CDCA7, EPHA7, SLITRK5, SHB, DOK5, DAOA, RIOK2, RTP1, ERBIN, IRF2BPL, SCARB1, ABHD5, RBSN, PSAT1, NDUFA9, SCD, CENPW, WDFY1, TENM4, NEBL, PTCH1, KCNMA1, ZNF518B, FLRT3, NPTX2, ARHGEF7, CCT2, ANTXR2, ISX, LARP7, AQP2, GLI3, KIF12, RGS2, MED10, IBTK, BACH2, VWDE, KIF2B, OLFML1, NUDT12, ARRDC3, ACADSB, CMIP, BRINP2, LINGO2, TXNDC9, SUCLA2, CHST2, LYPD1, SLC5A7, RIMS1, SMAD6, ABCA13, PRKD1, CHST1, RFPL4B, SEMA6A, CYTL1, DAXX, RFLNA, RAP2B, POLE2, PDZRN3, BCAS1, VRK1, JCAD, STK3, PCNX1, NKX1-2, BMP5, E2F7, TCF4, ADGRL3, SLITRK1, GMPPA, TRAM2, FOLR1, CACNA1C, CST3, WFIKKN2, C1D, STC1, ATP9B, RNF180, NR3C1, PTCHD4, GSE1, SCYL2, ERCC6L2, ZBTB7C, PREX2, TTC32, GPR141, RAP2A, PLEKHA8, SPRY2, OXSM, FBXL17, FAM13C, DEK, NTN1, SLC22A10, TMEFF2, B3GAT1, CHD7, KLF5, SLC25A37, ARL4A, CNTLN, GAS7, SLC1A4, NTM, GRIN2B, CAND1, SLC39A12, OPRM1, SALL3, CMPK2, LEMD3, DOCK2, TEAD1, IGFBP7, CFAP58, COX7C, TCP11, THRB, SLC39A11, RUNX1, PLEK, ID2, RPL38, CDK7, TMEM42, SLC37A1, TEX29, CDKN2AIP, NHLRC2, COL9A1, PTPRC, SOX11, ICA1, RHPN1, CNTN1, KIRREL3, ZNHIT6, SEC24B, SESN3, AVL9, EARS2, IVNS1ABP, MSI2, ANGPT1, HPCAL4, LIMCH1, SLC38A2, GDF10, RNF144B, ANXA1, ADAMTS9, ACVR2A, THSD4, SBF2, DACH1, BMP2, NDUFS4, GRM5, GRXCR1, MYCL, NMBR, APIP, ZDHHC7, ISL1, RAD51AP2, B3GLCT, SALL4, PLCXD2, OPTN, APP, GPR55, EDEM1, ADAMTS16, STMND1, KIF20B, ZFPM2, TNFAIP3, OSTM1, FAM234B, CXCL13, KDM8, ZBED3, FZD10, AHR

Column: 12864_2014_6536_MOESM6_ESM.xlsx-工作表1-Unnamed_11
Genes (377): PCDH15, ABHD17C, PPP4R2, RGS17, RNFT1, ARHGEF7, RGS7BP, CFAP52, HK2, RBMS3, CACUL1, GRM7, GARIN1A, ADAMTS1, DNMT3B, NR2E1, CST7, TUBGCP3, MTR, CENPW, HTR2A, SPATA19, AAGAB, EPHA4, DEPDC4, BMP2, CASP6, LARGE1, GRM8, LYG2, MRPL44, CNOT6L, DKK3, SVIL, BCAS1, RAB38, SYT13, SP4, SURF6, DMRT1, CDH18, FOXA2, RUNX1T1, PDE9A, MAP2K6, FOLR2, BEST3, TOB1, GPR39, TCF7, ARL15, UBE2E2, KLF3, LRP12, RASA1, ELMO1, TP53I11, CCN1, HTR7, TFB1M, OSTM1, GRB14, SBNO1, DPH5, UQCRFS1, THBS4, HOPX, GDAP1, SYNDIG1, CACNB2, ADGRL4, CPA6, ZNF664, DPPA4, NR5A2, VIPR2, IRX4, PDZD2, RAB2A, STK17B, SOX11, CD55, GAN, BCL11B, PDZRN4, PARVA, FCAMR, LIN28A, TXNL1, SLC16A9, GATA3, FAM180A, MAFA, KLHL1, APOB, GALC, KIAA0513, DPYD, HSD17B3, TACC2, ING2, NFIB, XYLT1, WLS, TECRL, PSD3, LRRTM4, ZNF226, FAM135A, CPO, GALR1, MGARP, PSMC1, TEX36, GPR68, RNF144A, MRPL1, ST6GALNAC3, RPE65, SCIN, CTNNA3, PAX4, SLC22A24, GRIN2B, MARCKS, CSRP2, TGM6, CDH11, TYR, MCUR1, PDE1C, SERPINB6, SST, IL4R, PHTF2, RPS6KA5, FLRT3, SIX2, CA2, ADAM28, HAO1, FBP1, CIPC, EXT1, MSRB3, MEF2C, IGSF21, CECR2, ZEB2, KLHDC2, LYST, UNC5D, HHIPL2, TENT5C, DLG5, PDP1, SORCS3, ZNF644, ADAMTS16, GSTT2, MYH13, ETAA1, LRP1B, CXADR, PLXNA2, BRF1, CTIF, TM9SF2, AADAT, RORB, RNF144B, SOX9, PRKCB, SPATA6, TCERG1, METTL15, CRISP1, STAT5A, LGR5, ATXN7L3, TPK1, EFNA5, PCDH7, KAZN, VWC2, GK2, SETD4, NBEA, POU3F2, CDH2, FOXI1, SEC16B, CLEC3A, NAA16, PIBF1, FAIM2, EHF, MALT1, FBXL7, ABRA, NOVA1, CEP120, TECTB, COL27A1, WAC, ZDHHC3, ELAC2, TOM1L1, ADCYAP1, FAM234B, MYLK2, CBY2, PEX2, CIBAR2, PSMG1, HDAC9, SERPINB8, DKK1, FOXI2, FAM184A, PXDC1, MTRR, TAX1BP3, MAN1A2, MED30, NWD2, GLT1D1, TULP3, SRGAP1, SIPA1L1, DAPK1, CHODL, SLITRK1, EPHA7, TMEM130, PIAS1, TENT4A, SLC9A9, TFAP2B, ADRB1, PDE8B, KCNC2, NR2F1, HMX3, TLE4, KHDRBS3, TNS1, RARB, COL11A1, SLC25A46, TWIST1, ARHGEF26, NEIL3, FGF6, MAGI2, CDK7, NCOA2, REG3A, TMEM33, TOMM5, OAT, TRIP11, ASGR1, CYRIA, KCNQ5, ALDH1B1, CDH7, CITED2, DNAJC1, TENT5A, MAGI1, TMEM117, CNRIP1, MRPL14, NANOS1, NOB1, TRH, LYPLAL1, PIK3C3, ST6GAL2, SCUBE3, ZWINT, EFNB2, EML2, ZNF202, SERPINA12, MBOAT2, OLIG3, PLAAT1, CYP24A1, IPO8, HMGCLL1, SWAP70, DHX15, NXPH2, SNX13, JARID2, ETV1, INHBA, MFSD2A, CISD1, ZFP42, FN3KRP, DOCK10, FAM76B, DPYSL3, GABRG1, SLITRK6, YIPF7, TRMT11, EMCN, TMEM14A, TCAIM, RPL4, COL25A1, PPFIBP2, SLC26A7, LRRC3B, STXBP6, RND3, TSN, ZNF608, CAP2, PAX5, SP3, MMUT, SLC16A7, LINGO2, SDK2, ETV6, TMEM182, GGA2, FKBP14, CBLN4, MACROD2, RPS18, DLX4, NFATC1, OR2G2, FAM174A, AEBP2, KIFC1, TBC1D4, SPATA3, MGMT, MANEA, TLR10, COL4A4, SLC38A4, ITGA1, ID4, NKX3-1, UGT8, PPIE, RTP3, GPR26, AKAP3, ZFP64, PTCH1, ODF1, PRG4, ANKEF1, DYRK2, GPC6, ETS1, MYO18A, CNTN3, NREP, RREB1, TFAP2C, IL15, ASXL3, PRKAA1, FOXN3, ADGRL2, RGS1, GRID1
